Source: Rummagene, which extracts columns of genes from supplementary tables. Genes are given as human symbols even where the study used another organism, and not in the table's order.

Genes (18): SMYD3 MTMR14 FSTL1 GAB1 ADCY5 CCDC88A LARP7 ARHGAP15 CLNK GADL1 FGF1 SCD5 SPATA16 RASGRF2 MYO10 LRRTM4 WIPF1 LCORL
Column: supp_jem.20120910_JEM_20120910_sm.pdf-0-PEX14
Caption: Supplemental Material

Genes (19): ADCY5 WIPF1 LRRTM4 NLGN1 FGF1 CCDC88A SCD5 DCBLD1 MTMR14 GADL1 RASGRF2 PHACTR1 CLNK LCORL GAB1 FSTL1 MYO10 ATRX SMYD3
Column: supp_jem.20120910_JEM_20120910_sm.pdf-0-PEX14_1
Caption: Supplemental Material

Genes (27): MGAT4C TMEM132D CTNNA3 MRGPRX2 NRXN3 SAMD8 SLFN11 PC FER1L6 DENND1A TMEM117 GPC5 KANK1 ASTN2 STRA8 ATP8A2 GAN RNF121 DENND2A PTPRN2 METTL16 ITGB7 NPAS3 CTTNBP2 ZAN PACS1 MPG
Column: supp_jem.20120910_JEM_20120910_sm.pdf-1-BCKDHB; supp_jem.20120910_JEM_20120910_sm.pdf-1-BCKDHB_1
Caption: Supplemental Material

Genes (22): MTAP ARHGAP15 TAFA5 ITGB7 SKA3 GLP2R SLFN11 KCTD2 TXNRD1 FBXW4 UNC13A SVOPL ZNF675 MOB1B PIK3C3 LRRTM4 CNOT2 MAP7D3 PTPRN2 DLG2 DHRSX NRXN3
Column: supp_jem.20120910_JEM_20120910_sm.pdf-2-SLFN11
Caption: Supplemental Material

Genes (23): PCDH9 SKA3 MOB1B MTAP TAFA5 FBXW4 NRXN3 SLC16A2 PTPRN2 SLFN11 ARHGAP15 PIK3C3 DLG2 ITGB7 DHRSX GLP2R TXNRD1 MAP7D3 CNOT2 KCTD2 ZNF675 LRRTM4 UNC13A
Column: supp_jem.20120910_JEM_20120910_sm.pdf-2-SLFN11_1
Caption: Supplemental Material

Genes (20): IFI16 ARID4B LARGE1 TSPAN12 SCP2 RUNX1 RNLS FMNL2 GRIK2 GRID1 TBC1D13 MMRN2 TTC39B PCDH15 RGS7BP SDK1 NCAM2 CHSY3 ATRNL1 ZNF569
Column: supp_jem.20120910_JEM_20120910_sm.pdf-3-Unnamed_1
Caption: Supplemental Material

Genes (22): FMNL2 ATRNL1 GRIK2 ARID4B SNCAIP IFI16 SCP2 IMMP2L SDK1 BUD31 RGS7BP ZNF793 CHSY3 ABTB2 NCAM2 TSPAN12 ATAD1 PCDH15 RUNX1 XKR3 LARGE1 TBC1D13
Column: supp_jem.20120910_JEM_20120910_sm.pdf-3-USHBP1
Caption: Supplemental Material

Genes (25): ITGB7 ALPK3 MDGA2 TAF5 ADNP2 DNM3 CELSR1 MAP3K14 ABCG1 ADAMTS19 HDAC9 PARD3B ADGRG7 PPARGC1B TST SLFN11 WNT3 CDH13 LPAR1 SH2D1B ITGA6 ADCY5 SHMT1 MEMO1 PRKCE
Column: supp_jem.20120910_JEM_20120910_sm.pdf-4-MIR100HG
Caption: Supplemental Material

Genes (27): ALPK3 PLAG1 ABCG1 PDE6A WNT3 ITGB7 CELSR1 SH2D1B TFG DNM3 HDAC9 SLFN11 MPST ITGA6 LPAR1 BACH2 MAP3K14 MEMO1 MDGA2 ADCY5 PARD3B PARD6G PRKCE TAF5 SHMT1 CDH13 ADAMTS19
Column: supp_jem.20120910_JEM_20120910_sm.pdf-4-CRTAM
Caption: Supplemental Material

Genes (22): BACH2 ANKS1B TACC2 MBD5 TBC1D13 SH3KBP1 PRKAG2 KCTD1 ITGB7 EXOC4 KALRN KCNIP4 SEMA5A SLFN11 DMD NLGN1 ADCY9 PLB1 PTPRG NPL SDK2 NOP14
Column: supp_jem.20120910_JEM_20120910_sm.pdf-5-Unnamed_1
Caption: Supplemental Material

Genes (22): NPL DMD PRKAG2 EXOC4 ADCY9 ITGB7 TACC2 CA10 TBC1D13 SDK2 PLB1 SLC39A11 NLGN1 ANKS1B KCTD1 SEMA5A SLC11A2 MBD5 PTPRG SLFN11 RERGL SH3KBP1
Column: supp_jem.20120910_JEM_20120910_sm.pdf-5-BACH2
Caption: Supplemental Material

Genes (13): SDK1 OXCT1 ANKH TRIML2 C6 VPS13A PLCXD3 ZNF555 NACC2 RELN CPQ CDYL LPAR1
Column: supp_jem.20120910_JEM_20120910_sm.pdf-6-DDX60
Caption: Supplemental Material

Genes (14): RIMOC1 NACC2 TRIML2 OXCT1 CDYL ANKH VPS13A PLCXD3 CPQ SDK1 LPAR1 MROH2B RELN ICE2
Column: supp_jem.20120910_JEM_20120910_sm.pdf-6-ST7
Caption: Supplemental Material

Genes (12): SKAP1 SH3KBP1 WNT3 NEK3 RABEP1 GPC6 BICD1 GPR176 REPS2 SERP2 ASIC2 ANKRD12
Column: supp_jem.20120910_JEM_20120910_sm.pdf-7-BMPR1A
Caption: Supplemental Material

Genes (11): ASIC2 SH3KBP1 NALF1 REPS2 SKAP1 GPR176 TMIGD2 RABEP1 WNT3 BICD1 ATM
Column: supp_jem.20120910_JEM_20120910_sm.pdf-7-BMPR1A_1
Caption: Supplemental Material

Genes (9): MAP3K6 MYOM3 LDLRAP1 MACF1 ATAD3C IQCC FAM131C ADGRB2 ZFYVE9
Column: supp_jem.20120910_JEM_20120910_sm.pdf-8-Unnamed_2
Caption: Supplemental Material

Genes (7): COL11A1 ZNHIT6 SPTA1 DNAI3 RPTN FLG NOTCH2
Column: supp_jem.20120910_JEM_20120910_sm.pdf-9-ZFYVE9
Caption: Supplemental Material

Genes (8): LAMC2 USH2A DNAH14 TRAF5 FCAMR BRINP3 PTPN14 OBSCN
Column: supp_jem.20120910_JEM_20120910_sm.pdf-10-LAMC2
Caption: Supplemental Material

Genes (10): PLB1 OR11L1 POLR1A ACOXL XDH DNAH6 TARBP1 LRP2 RYR2 MTR
Column: supp_jem.20120910_JEM_20120910_sm.pdf-11-TARBP1
Caption: Supplemental Material

Genes (8): CHRNG LRP2 COL6A3 DNAH7 RFTN2 TTN CAVIN2 ZNF142
Column: supp_jem.20120910_JEM_20120910_sm.pdf-12-LRP2
Caption: Supplemental Material

Genes (10): PTPN23 ZCWPW2 ULK4 FYCO1 NBEAL2 XRN1 GRIP2 GOLGB1 OR5H15 CCDC71
Column: supp_jem.20120910_JEM_20120910_sm.pdf-13-GRIP2
Caption: Supplemental Material

Genes (8): GRID2 ATP13A4 GPRIN3 DNAH5 SHROOM3 TIPARP EIF2A NWD2
Column: supp_jem.20120910_JEM_20120910_sm.pdf-14-EIF2A
Caption: Supplemental Material

Genes (11): PCDHB11 ADGRV1 CSF1R SPINK5 CMYA5 PRDM9 LECT2 PCDHGC4 PCDHGB4 PCDHGB5 SGTB
Column: supp_jem.20120910_JEM_20120910_sm.pdf-15-PRDM9
Caption: Supplemental Material

Genes (8): TNIP1 TCOF1 RREB1 CSF1R DSP SLC34A1 DNAH8 FAM217A
Column: supp_jem.20120910_JEM_20120910_sm.pdf-16-Unnamed_0
Caption: Supplemental Material

Genes (10): DST PNISR PKD1L1 TIAM2 LAMA4 MINDY4 MDN1 SYNE1 ERMARD EYS
Column: supp_jem.20120910_JEM_20120910_sm.pdf-17-DST
Caption: Supplemental Material

Genes (10): DOCK4 SLC25A13 MUC12 ZNF655 EPHB4 FEZF1 LAMB4 GIMAP8 MUC17 ARPC1B
Column: supp_jem.20120910_JEM_20120910_sm.pdf-18-PKD1L1
Caption: Supplemental Material

Genes (11): PLEC EPPK1 PKHD1L1 ADAMTSL1 C8orf48 BLK KCNU1 PXDNL MTUS1 IKBKB DYNC2I1
Column: supp_jem.20120910_JEM_20120910_sm.pdf-19-GIMAP8
Caption: Supplemental Material

Genes (9): KCNT1 CNTRL SVEP1 CALML5 FIBCD1 C9orf43 ENDOG HRCT1 QNG1
Column: supp_jem.20120910_JEM_20120910_sm.pdf-20-ADAMTSL1
Caption: Supplemental Material

Genes (6): FRMPD2 KAT6B MALRD1 NRAP SYT15 FANK1
Column: supp_jem.20120910_JEM_20120910_sm.pdf-21-Unnamed_1
Caption: Supplemental Material

Genes (5): DNHD1 MUC2 TTC17 EXT2 MUC5B
Column: supp_jem.20120910_JEM_20120910_sm.pdf-22-FANK1
Caption: Supplemental Material

Genes (6): CNOT12 AHNAK MAML2 ATM FAT3 NOX4
Column: supp_jem.20120910_JEM_20120910_sm.pdf-23-EXT2
Caption: Supplemental Material

Genes (6): KDM2B FAM186A KRT76 NCKAP5L NCOR2 ATXN2
Column: supp_jem.20120910_JEM_20120910_sm.pdf-25-MLL2
Caption: Supplemental Material

Genes (6): OR10G2 MRPL52 RPGRIP1 KIAA0586 OR4N2 NOP9
Column: supp_jem.20120910_JEM_20120910_sm.pdf-27-Unnamed_1
Caption: Supplemental Material

Genes (8): STARD9 NUTM1 JMJD7 KIF26A PLA2G4B AHNAK2 SYNE2 KIAA0586
Column: supp_jem.20120910_JEM_20120910_sm.pdf-28-Unnamed_1
Caption: Supplemental Material

Genes (5): TLN2 SCAPER MSLN STARD9 MYO9A
Column: supp_jem.20120910_JEM_20120910_sm.pdf-29-STARD9
Caption: Supplemental Material

Genes (7): PPL EIF3CL ZNF469 TEKT5 HYDIN DNAH3 PIEZO1
Column: supp_jem.20120910_JEM_20120910_sm.pdf-30-PPL
Caption: Supplemental Material

Genes (6): RAI1 GEMIN4 SACK1G HEATR9 DNAH9 SLFN11
Column: supp_jem.20120910_JEM_20120910_sm.pdf-31-GEMIN4
Caption: Supplemental Material

Genes (6): KRTAP1-5 AKAP1 ARHGAP23 SYNRG KRTAP4-8 LPO
Column: supp_jem.20120910_JEM_20120910_sm.pdf-32-C17orf66
Caption: Supplemental Material

Genes (5): POLRMT PLIN4 DSC3 SCN4A TMPRSS9
Column: supp_jem.20120910_JEM_20120910_sm.pdf-33-SCN4A
Caption: Supplemental Material

Genes (6): FBN3 MAP1S ZNF560 NWD1 MUC16 SH2D3A
Column: supp_jem.20120910_JEM_20120910_sm.pdf-34-SH2D3A
Caption: Supplemental Material

Genes (6): GRIK5 LTBP4 CCDC8 ZNF541 NUMBL CATSPERG
Column: supp_jem.20120910_JEM_20120910_sm.pdf-35-MAP1S
Caption: Supplemental Material

Genes (7): USP29 LILRB3 SLC4A11 ZNF544 IL4I1 TPX2 FERMT1
Column: supp_jem.20120910_JEM_20120910_sm.pdf-36-ZNF541
Caption: Supplemental Material

Genes (6): LPIN3 TTC3 NCOA3 COL20A1 RALY COL9A3
Column: supp_jem.20120910_JEM_20120910_sm.pdf-37-RALY
Caption: Supplemental Material

Genes (6): PRDM15 HORMAD2 TCF20 AR ZBED4 RNF215
Column: supp_jem.20120910_JEM_20120910_sm.pdf-38-PRDM15
Caption: Supplemental Material

Paper: PMC3428949
